Paper: PMC9941481
Source: Rummagene, which extracts columns of genes from supplementary tables. Genes are given as human symbols even where the study used another organism, and not in the table's order.

Column: 42003_2023_4519_MOESM3_ESM.xlsx-SignificantDoublets-Gene; 42003_2023_4519_MOESM3_ESM.xlsx-VariantClasses-Gene
Caption: a 2 × 2 contingency table for each pair of mutations in each gene (**1**)  Supplementary Data 1
Genes (53): DICER1, U2AF1, MLH1, EGFR, TET2, TP53, TTN, JAK1, ASXL1, APC, PRKDC, ZNF442, FGFR3, INPPL1, SPTA1, TSC1, POLE, ZNF850, B2M, ERCC4, EPHA3, CDKN2A, ALK, MSH6, SACS, TNFAIP3, ARID1A, CTCF, PIK3CA, BRCA1, AR, BCL2, KMT2A, DYM, PIM1, PTEN, ZNF678, KMT2D, KLF3, PDE4DIP, ESR1, IRS2, PTPRD, REV3L, FGFR1, RNF43, KRAS, RPTOR, ZNF879, TCF7L2, MED12, ZNF180, ERBB2

Column: 42003_2023_4519_MOESM3_ESM.xlsx-Doublet_Cis_Trans_Info-Gene_Symbol
Caption: a 2 × 2 contingency table for each pair of mutations in each gene (**1**)  Supplementary Data 1
Genes (6): ERBB2, TP53, PTEN, KRAS, PIK3CA, EGFR
